Paper: PMC8305867
Gene lists read by software from the paper's tables and supplementary files (Rummagene). Names were converted to human gene symbols, whatever the organism studied; row order is not kept.

Column: 12872_2021_2166_MOESM1_ESM.docx-1-mRNA
Caption: three datasets were downloaded from GEO, among which GSE90074 and GSE90073 (see Additional file **1**)  Additional file 1: Figure S1. The normalized unscaled standard errors boxplot from quality evaluation analysis for dataset GSE66175. Figure S2. The RNA degradation plot from quality evaluation analysis for dataset GSE66175. Figure S3. KEGG pathway enrichment analysis for differentially expressed genes. Table S1. Sample IDs. Table S2. Top 10 mRNA in absolute value of log2(fold change). Table S3. Top 10 miRNA in absolute value of log2(fold change). Table S4. The corresponding number of file names in Fig 3A. Table S5. The corresponding number of file names in Fig. 3B. Table S6. The relationship between miRNA and SNP in mRNA-SNP-miRNA trios
Genes (8): USP9Y KDM5D RASGRP3 TSPAN13 RPS4Y1 DDX3Y EIF1AY JCHAIN
